Paper: PMC11956947 (part 2 of 5)
Source: Rummagene, which extracts columns of genes from supplementary tables. Genes are given as human symbols even where the study used another organism, and not in the table's order.

Column: media-4.xlsx-C_GSEA_gene_sets-HALLMARK_APICAL_JUNCTION
Genes (200): CLDN8 SYK VCL CDH6 ITGA2 PALS1 TGFBI CDH3 LIMA1 MMP2 ICAM2 CNTN1 GRB7 SRC CDK8 CTNND1 ALOX15B ACTG1 CADM2 MAPK13 BMP1 CLDN18 STX4 DSC3 CTNNA1 MADCAM1 NF2 AKT2 PTPRC ADAMTS5 FYB1 VCAN MYH10 EXOC4 PARVA ICAM1 PFN1 PECAM1 CLDN15 CLDN7 SIRPA ITGB4 CALB2 ACTN2 FLNC JAM3 ATP1A3 RSU1 PBX2 ACTB MAPK11 DSC1 NEGR1 MDK MYH9 DLG1 ADAM9 SPEG GNAI2 SLIT2 CERCAM MPZL2 TRO B4GALT1 MSN LAMC2 TRAF1 DHX16 LAMA3 ACTN3 NEXN ARPC2 ZYX MAP4K2 NECTIN1 INPPL1 CLDN14 CD209 TUBG1 PCDH1 SKAP2 COL9A1 TNFRSF11B NRAP CD34 TSC1 VWF NLGN2 EPB41L2 HADH PIK3CB CLDN9 PIK3R3 ADRA1B MAP3K20 RHOF CDH11 MYL9 ACTN4 LDLRAP1 SLC30A3 SGCE CRB3 CLDN11 THY1 CD99 NHERF4 SHC1 WNK4 MPZL1 COL17A1 ITGA9 TIAL1 MYL12B CX3CL1 ICAM4 CD274 TAOK2 TMEM8B RAC2 MMP9 IKBKG SDC3 VCAM1 EVL ITGA3 THBS3 EGFR CLDN4 KRT31 PPP2R2C VASP CADM3 MAPK14 CDH1 RASA1 DMP1 IRS1 ITGA10 NLGN3 ACTC1 CDH4 PTK2 NECTIN2 JUP ACTN1 HRAS CDH8 SORBS3 RRAS SHROOM2 PTEN PARD6G ARHGEF6 GNAI1 AKT3 AMIGO1 TSPAN4 GTF2F1 KCNH2 CRAT BAIAP2 FBN1 INSIG1 CLDN5 NECTIN3 CDSN YWHAH AMIGO2 CAP1 AMH CLDN6 LAYN CLDN19 ADAM23 TJP1 NF1 NRXN2 ADAM15 LAMB3 ACTA1 ICAM5 CD86 CNN2 ITGB1 CDH15 WASL PLCG1 NRTN COL16A1 VAV2 ACTG2 SYMPK FSCN1 CD276 MVD NFASC NECTIN4 PKD1 GAMT

Column: media-4.xlsx-C_GSEA_gene_sets-HALLMARK_APICAL_SURFACE
Genes (44): LYN SCUBE1 GATA3 AKAP7 SULF2 SLC34A3 NCOA6 CX3CL1 EPHB4 IL2RG APP CRYBG1 SRPX ATP8B1 ADAM10 GSTM3 B4GALT1 SLC22A12 FLOT2 GAS1 CROCC SHROOM2 THY1 ADIPOR2 ATP6V0A4 RTN4RL1 MAL PCSK9 PLAUR BRCA1 DCBLD2 EFNA5 IL2RB LYPD3 HSPB1 CD160 AFAP1L2 GHRL TMEM8B NTNG1 MDGA1 PKHD1 SLC2A4 RHCG

Column: media-4.xlsx-C_GSEA_gene_sets-HALLMARK_APOPTOSIS
Genes (161): CAV1 MCL1 DPYD ADD1 IFNB1 CCND2 HMGB2 DDIT3 IL18 BCL2L10 ETF1 RETSAT TSPO HSPB1 GSTM1 TAP1 IFITM3 IER3 CDK2 GPX3 SMAD7 ENO2 IL1B BCL2L11 CREBBP GADD45B RHOB BTG2 GADD45A AVPR1A JUN PDCD4 TOP2A DNAJA1 TGFBR3 PDGFRB DAP LUM DAP3 IGF2R GSN GSR BRCA1 CTNNB1 PPP3R1 MMP2 CDKN1A IRF1 PAK1 CDC25B BMF CASP9 LEF1 BTG3 DFFA SC5D DCN NEFH BID IFNGR1 H1-0 PTK2 SQSTM1 TXNIP BCL2L2 PPT1 FAS BIK IL6 SLC20A1 PSEN2 PLAT IL1A ROCK1 PMAIP1 PSEN1 DNAJC3 GUCY2D ERBB3 HMOX1 TGFB2 SATB1 RELA PPP2R5B TIMP2 APP KRT18 SPTAN1 EBP CFLAR SOD2 GPX1 ATF3 CCNA1 GNA15 ANXA1 ISG20 CD69 CLU FASLG MADD BCL10 CASP8 WEE1 CCND1 CASP2 CYLD TIMP3 SAT1 PEA15 TNFSF10 EMP1 AIFM3 F2R F2 BCAP31 RARA CASP7 CD44 LMNA MGMT FEZ1 CASP4 CASP6 CASP3 VDAC2 ERBB2 HGF BNIP3L XIAP BAX EREG CD38 CD14 TIMP1 BMP2 GCH1 RHOT2 TNFRSF12A CD2 GPX4 BIRC3 PLPPR4 SOD1 BGN LGALS3 CDKN1B NEDD9 RNASEL TNF EGR3 FDXR CTH IGFBP6 DIABLO PRF1 BCL2L1 DNM1L CASP1 ANKH PLCB2

Column: media-4.xlsx-C_GSEA_gene_sets-HALLMARK_BILE_ACID_METABOLISM
Genes (112): NR3C2 IDH1 PEX11A HAO1 SLC23A2 CYP27A1 GC PXMP2 PRDX5 PHYH GNMT PAOX DIO2 PEX1 HSD17B4 PEX19 PIPOX SOD1 HACL1 TFCP2L1 CYP39A1 NR1H4 PEX26 DIO1 SLC27A2 ACSL1 ISOC1 MLYCD DHCR24 FDXR APOA1 FADS2 ABCA6 HSD17B6 PFKM PEX13 BCAR3 ABCA4 ALDH8A1 NPC1 ALDH9A1 SLC67A1 ABCA2 PEX7 RXRG CYP46A1 CROT IDI1 LIPE CYP7B1 AMACR SULT2B1 RBP1 ABCA3 KLF1 AKR1D1 SOAT2 CAT EPHX2 AGXT SULT1B1 BBOX1 ABCA1 PEX6 CYP7A1 HSD3B1 NEDD4 EFHC1 PECR NR0B2 GSTK1 ABCA8 LONP2 PEX11G ABCA5 NR1I2 PEX12 PEX16 GCLM LCK ABCD1 HSD17B11 SLC35B2 SCP2 PNPLA8 SLC27A5 AR OPTN RXRA TTR FADS1 BMP6 ABCG8 SLC29A1 ALDH1A1 NUDT12 IDH2 SERPINA6 ACSL5 ATXN1 AQP9 ABCG4 SLC23A1 ABCD3 HSD3B7 ABCD2 CYP8B1 ABCA9 CH25H SLCO1A2 RETSAT GNPAT

Column: media-4.xlsx-C_GSEA_gene_sets-HALLMARK_CHOLESTEROL_HOMEOSTASIS
Genes (74): CBS SCD CD9 DHCR7 NSDHL HSD17B7 CPEB2 TRIB3 ALDOC PLAUR CXCL16 SREBF2 MAL2 IDI1 SC5D LSS TNFRSF12A ACAT2 GSTM2 NFIL3 PPARG LPL STARD4 CTNNB1 FASN TMEM97 ATF5 FABP5 GNAI1 ANXA13 CHKA TP53INP1 PMVK STX5 ABCA2 ATF3 ERRFI1 HMGCS1 ECH1 MVK ANXA5 HMGCR PNRC1 TM7SF2 FDFT1 SQLE ATXN2 S100A11 PLSCR1 GPX8 GLDC LGMN PDK3 ETHE1 ACSS2 ADH4 ALCAM ANTXR2 JAG1 FBXO6 FADS2 SEMA3B LGALS3 NIBAN1 AVPR1A CYP51A1 PCYT2 EBP CLU LDLR ACTG1 FDPS MVD GUSB

Column: media-4.xlsx-C_GSEA_gene_sets-HALLMARK_COAGULATION
Genes (138): USP11 C8A MMP7 LAMP2 C2 DUSP14 MMP3 ISCU PLG HNF4A CPQ CTSE TMPRSS6 SPARC SIRT2 COMP SERPINB2 CSRP1 ANXA1 TIMP1 F9 F2RL2 MBL2 ADAM9 C1S RABIF GSN LTA4H CD9 SH2B2 PLAU CPB2 MMP8 PDGFB MMP1 MMP11 GP9 GDA PRSS23 ITGA2 VWF F10 MMP2 THBS1 KLF7 SERPINE1 SERPINA1 CRIP2 TFPI2 PF4 THBD F3 CAPN5 S100A13 FGA C8G CTSV RGN HRG GP1BA CAPN2 PECAM1 CPN1 KLK8 MMP15 HTRA1 FYN ARF4 PREP OLR1 CFB C9 PROS1 C1QA F13B LRP1 ACOX2 MMP9 HMGCS2 CLU CTSH TF LEFTY2 MASP2 PROZ S100A1 RAC1 MSRB2 DUSP6 F11 CFD BMP1 HPN P2RY1 F12 ANG PLEK MEP1A APOA1 CASP9 GNG12 MMP10 F2 GNB2 F8 C1R ITIH1 FBN1 CFH PLAT FURIN LGMN DCT MST1 CTSO KLKB1 CFI FGG ITGB3 C8B MMP14 RAPGEF3 MAFF PROC CTSK WDR1 C3 APOC2 DPP4 A2M PEF1 CTSB APOC3 APOC1 SERPING1 SERPINC1 FN1 TIMP3

Column: media-4.xlsx-C_GSEA_gene_sets-HALLMARK_COMPLEMENT
Genes (200): ZEB1 FDX1 CTSH CDH13 SERPINE1 GZMK CFB CEBPB SH2B3 OLR1 CALM3 CASP5 APOBEC3G APOC1 SERPINC1 PLEK SIRT6 F5 RNF4 CCL5 LCK TFPI2 ME1 PIK3CA RASGRP1 C2 SERPINB2 ADAM9 DGKG MSRB1 PDP1 C1QC KIF2A HPCAL4 LYN SERPINA1 CD46 LTA4H DYRK2 USP14 C4BPB PRDM4 IL6 CTSD GNGT2 GZMA S100A12 CASP7 APOBEC3F CASP9 PLG F8 GNG2 CD55 GP1BA DGKH CSRP1 MMP12 KYNU PLA2G4A SERPING1 PRSS36 SRC PSMB9 CASP10 MAFF F10 ANXA5 PLA2G7 PPP4C RCE1 COL4A2 PIM1 DUSP5 PSEN1 RABIF F7 CDA KCNIP2 PIK3CG GNB4 RBSN F3 CDK5R1 CTSL PREP CBLB S100A9 CR2 USP16 XPNPEP1 ZFPM2 LRP1 CFH VCPIP1 IRF1 CASP4 LTF CTSB LAP3 ACTN2 TMPRSS6 GMFB PLAT RHOG PRCP CR1 LGMN ANG KCNIP3 C1R MMP13 DPP4 TIMP1 DOCK4 PDGFB CD59 CPQ CPM FN1 CTSV CD36 GZMB DUSP6 MMP15 C1S ADRA2B RAF1 NOTCH4 GPD2 CASP3 PFN1 TIMP2 WAS LGALS3 GATA3 PCSK9 F2 PRKCD CTSC CTSO SPOCK2 ITIH1 HNF4A CLU PCLO ATOX1 LAMP2 CP CALM1 CA2 CXCL1 IRF7 GNAI2 FYN FCN1 APOA4 SCG3 CTSS CD40LG USP15 GCA LIPA KLKB1 MMP8 L3MBTL4 HSPA5 C3 BRPF3 GP9 AKAP10 FCER1G GRB2 PLAUR ITGAM USP8 GNAI3 JAK2 PPP2CB TNFAIP3 LCP2 STX4 S100A13 C1QA PIK3R5 PHEX MT3 EHD1 KLK1 C9 HSPA1A CASP1 IRF2 MMP14 DOCK10 GNB2 DOCK9 PLSCR1 PRSS3 ERAP2

Column: media-4.xlsx-C_GSEA_gene_sets-HALLMARK_DNA_REPAIR
Genes (150): RPA3 BRF2 ZNF707 NUDT21 MPG NUDT9 GMPR2 DDB1 NT5C3A UPF3B DUT GTF2B POLA1 STX3 SNAPC4 ERCC4 CCNO NT5C NFX1 TP53 VPS37D HPRT1 POLD4 GTF2H1 PNP VPS28 RFC2 RFC3 RNMT RBX1 RFC5 POLR3GL CETN2 GTF2H3 PCNA CLP1 NME3 TMED2 ADA NME4 GTF3C5 USP11 POLR2A AGO4 POLR3C RAD51 EIF1B RAD52 BCAM PRIM1 XPC POLR2C POLR2G SF3A3 LIG1 MPC2 SSRP1 REV3L RALA GTF2A2 POLR2I SRSF6 POLR2E EDF1 TAF9 CSTF3 UMPS PDE4B GTF2F1 TYMS SAC3D1 CMPK2 GSDME DAD1 ELOA POLR1H FEN1 NELFCD ITPA TAF6 ERCC8 TK2 ARL6IP1 POLD3 GPX4 RPA2 TAF12 BOLA2 CANT1 ERCC1 ADCY6 POLR1C NELFB POLD1 COX17 POLL SURF1 SDCBP POM121 RFC4 DDB2 TAF13 APRT SEC61A1 VPS37B DGUOK SMAD5 POLR2F ADRM1 POLR1D DCTN4 IMPDH2 ERCC3 POLB RAE1 TSG101 SUPT5H POLH POLR2J PDE6G NELFE ALYREF POLE4 AAAS ELL RRM2B CDA AK1 SUPT4H1 HCLS1 TARBP2 GTF2H5 ERCC5 NPR2 GUK1 NME1 POLR2D NCBP2 ZWINT POLA2 TAF10 TAF1C ERCC2 SNAPC5 DGCR8 POLR2K BCAP31 MRPL40 POLR2H AK3

Column: media-4.xlsx-C_GSEA_gene_sets-HALLMARK_E2F_TARGETS
Genes (200): RPA1 PHF5A DDX39A RNASEH2A LUC7L3 POLE USP1 MLH1 TOP2A STAG1 IPO7 SPC24 FASTKD4 SPAG5 NUP205 SNRPB MMS22L H2AZ1 AK2 UBE2T MRE11 RAD51C ORC2 SMC1A E2F8 TIPIN RPA2 CENPE HMGB2 XRCC6 CDCA8 PPP1R8 NUP153 RAD21 MCM6 EXOSC8 AURKB JPT1 TUBB BRCA1 BRCA2 HMMR CHEK1 UBR7 CDC25A GINS4 CDCA3 CDKN1A HMGB3 PRDX4 CIT CHEK2 RAD1 HNRNPD WEE1 SRSF1 MYBL2 AURKA UNG MYC LYAR KIF4A RFC2 MCM4 DCK LIG1 EZH2 DSCC1 TUBG1 TFRC POLD1 CKS2 BRMS1L SYNCRIP CDK4 CBX5 NUDT21 PNN CDK1 NAP1L1 ANP32E DIAPH3 SRSF2 PRKDC RFC1 STMN1 POLE4 BUB1B PAICS TMPO POLD3 CDKN2C PLK4 MCM5 SSRP1 RAD51AP1 PMS2 BIRC5 NCAPD2 HELLS GSPT1 PSMC3IP TP53 MCM7 PLK1 KIF22 PDS5B PTTG1 LBR CTCF ASF1A DEK MAD2L1 HMGA1 NBN CENPM DUT UBE2S CNOT9 MTHFD2 CDKN1B SPC25 NOP56 CSE1L MCM2 PCNA SLBP TIMELESS ORC6 CTPS1 ESPL1 DONSON CCP110 GINS1 NME1 PAN2 TACC3 CDC20 RAD50 PA2G4 SHMT1 CCNE1 TCF19 NUP107 EED CKS1B PPM1D PRIM2 HUS1 MCM3 DCLRE1B SMC4 DLGAP5 DCTPP1 MELK POLA2 CDKN2A TK1 CDC25B EIF2S1 SMC6 BARD1 TRA2B RAN ATAD2 RPA3 SMC3 NASP NAA38 RACGAP1 TRIP13 WDR90 POLD2 KIF2C GINS3 PSIP1 DEPDC1 CDKN3 PRPS1 RBBP7 CCNB2 RANBP1 H2AX MSH2 LMNB1 DNMT1 SUV39H1 ING3 KPNA2 MXD3 ZW10 MKI67 ILF3 RFC3 NOLC1 KIF18B POP7 ASF1B XPO1 RRM2

Column: media-4.xlsx-C_GSEA_gene_sets-HALLMARK_EPITHELIAL_MESENCHYMAL_TRANSITION
Genes (200): COL6A2 VEGFC FERMT2 FBN1 ITGA2 ANPEP IGFBP3 GEM FBLN2 NTM SLC6A8 LOXL2 PTHLH SDC1 MATN2 HTRA1 CCN2 TGFB1 LAMA1 LGALS1 PVR VCAN TIMP3 AREG PLOD1 FBLN1 SERPINE2 FMOD CD44 FOXC2 MMP1 OXTR CD59 PPIB CTHRC1 SFRP1 SDC4 SGCG SLIT3 CAP2 WIPF1 MFAP5 COLGALT1 GLIPR1 APLP1 COPA LAMA2 LAMC2 TNFAIP3 FLNA MCM7 ADAM12 MAGEE1 TNC RGS4 PLOD3 TGM2 SPP1 LOX NOTCH2 GADD45B GADD45A CCN1 POSTN BASP1 CDH6 THBS1 COL12A1 COL8A2 CDH2 CALD1 CDH11 PRRX1 ITGAV PDGFRB FN1 NNMT SERPINH1 PLAUR SERPINE1 SCG2 GPC1 FSTL1 FAP COL3A1 EMP3 PMEPA1 SGCD LAMA3 TGFBI SGCB SPARC ID2 COL6A3 NID2 DAB2 PCOLCE BMP1 MXRA5 ITGB5 CAPG COL1A1 MMP3 MMP2 TAGLN LAMC1 ECM2 TNFRSF11B NT5E MMP14 IL6 CXCL8 LUM PLOD2 COL7A1 COL11A1 GJA1 FAS COL1A2 GPX7 DST COL4A2 PTX3 FZD8 CXCL6 ITGB1 FBN2 ITGA5 ITGB3 TGFBR3 SLIT2 MYL9 MYLK ACTA2 CADM1 COL4A1 MSX1 TIMP1 DPYSL3 CRLF1 FBLN5 VCAM1 DKK1 PFN2 LRRC15 TFPI2 PMP22 BDNF IL15 SAT1 THY1 GREM1 ECM1 COMP SFRP4 PCOLCE2 TNFRSF12A TPM2 CXCL12 COL5A3 MATN3 COL5A2 TPM1 MGP EDIL3 EFEMP2 QSOX1 PDLIM4 GAS1 FSTL3 DCN TPM4 FUCA1 ABI3BP LRP1 SNTB1 IL32 ENO2 MEST BGN PRSS2 P3H1 FGF2 INHBA THBS2 VEGFA IGFBP2 VIM CALU CXCL1 COL5A1 LOXL1 ELN RHOB SPOCK1 WNT5A JUN COL16A1 SNAI2 IGFBP4

Column: media-4.xlsx-C_GSEA_gene_sets-HALLMARK_ESTROGEN_RESPONSE_EARLY
Genes (200): ABAT PAPSS2 ABCA3 WFS1 MYOF HES1 OLFML3 SLC24A3 DHCR7 MED24 NAV2 FKBP4 NRIP1 SYT12 PPIF AMFR ARL3 INHBB ESRP2 CCND1 TFF3 CXCL12 CLDN7 SLC2A1 ITPK1 SLC37A1 SEMA3B MUC1 MAST4 CELSR2 ANXA9 AR NADSYN1 LRIG1 UNC119 SLC7A5 JAK2 SVIL SLC7A2 PODXL REEP1 RHOBTB3 THSD4 KLF4 ELOVL5 SLC16A1 TMEM164 SLC39A6 CCN5 TBC1D30 CALB2 ADCY1 CALCR WWC1 SLC1A4 PTGES PMAIP1 BAG1 SNX24 KCNK5 KRT8 BCL2 PLAAT3 RARA CISH UGCG SULT2B1 OVOL2 OPN3 GLA MREG DLC1 ADD3 FLNB IL6ST KAZN DHRS3 TTC39A TGIF2 RPS6KA2 FRK TMPRSS3 DYNLT3 MICB SLC27A2 RAPGEFL1 DEPTOR NBL1 STC2 PGR LAD1 CYP26B1 SLC1A1 KDM4B FOXC1 MINDY1 FKBP5 KLK10 DHRS2 SYNGR1 CBFA2T3 SLC22A5 MYBBP1A ASB13 RRP12 KRT15 RHOD KCNK15 ABHD2 HSPB8 RASGRP1 ZNF185 GJA1 B4GALT1 SLC19A2 SLC26A2 MPPED2 MLPH ABLIM1 RETREG1 SIAH2 TFF1 CD44 FOS NHERF1 RAB17 GREB1 KRT18 MSMB GAB2 BHLHE40 NXT1 EGR3 TPBG CANT1 PDZK1 ELF1 SH3BP5 TIPARP CLIC3 OLFM1 MYC SCNN1A HR PRSS23 IL17RB ENDOD1 INPP5F IGFBP4 TFAP2C RAB31 ISG20L2 TPD52L1 FARP1 TGM2 BCL11B MED13L SFN AFF1 EEIG1 ELF3 P2RY2 TUBB2B FHL2 ELOVL2 SOX3 AKAP1 PEX11A FDFT1 TIAM1 SEC14L2 FCMR RBBP8 BLVRB ALDH3B1 TOB1 XBP1 KLF10 IGF1R RET ADCY9 MYBL1 GFRA1 SCARB1 SYBU TJP3 KRT13 NPY1R FASN CELSR1 AQP3 NCOR2 CA12 KRT19 TSKU AREG PDLIM3 CHPT1 MYB MAPT

Column: media-4.xlsx-C_GSEA_gene_sets-HALLMARK_ESTROGEN_RESPONSE_LATE
Genes (200): IL17RB DNAJC1 PLAC1 IL6ST STIL RABEP1 CDC6 NXT1 ATP2B4 GFUS BTG3 CKB CPE FABP5 NCOR2 KRT13 TH GJB3 DUSP2 NBL1 MYB COX6C CACNA2D2 UNC13B LAMC2 ZFP36 EGR3 PRLR SERPINA1 OPN3 BCL2 FRK CLIC3 TOB1 SLC7A5 KIF20A TFAP2C CCNA1 SCNN1A PDZK1 CDC20 CHST8 SERPINA3 ACOX2 PTGER3 DHCR7 SEMA3B NRIP1 TRIM29 LTF EEIG1 CA12 MAPK13 CXCL14 TPSAB1 GLA LLGL2 PLK4 SLC22A5 ALDH3B1 CCND1 TMPRSS3 OLFM1 SULT2B1 BATF SNX10 CAV1 ELOVL5 FGFR3 SCUBE2 TJP3 PKP3 KCNK5 PCP4 KLK10 AGR2 TSPAN13 GINS2 MDK CYP26B1 HR IDH2 TFF1 FARP1 BLVRB AMFR PRSS23 SLC2A8 DCXR KLF4 KLK11 RET FOS RBBP8 IGSF1 IGFBP4 PPIF KRT19 PAPSS2 ITPK1 CA2 MAPT PLAAT3 PDLIM3 FOXC1 CD9 LSR JAK1 ADD3 ST14 HPRT1 TIAM1 CALCR FDFT1 IMPA2 MICB CHPT1 DYNLT3 PRKAR2B RAPGEFL1 SLC26A2 EMP2 PERP ABCA3 TOP2A UGDH PTPN6 HSPB8 PLXNB1 ASCL1 SGK1 SFN LARGE1 ARL3 TFF3 ETFB NPY1R GPER1 SIAH2 WFS1 ALDH3A2 TST SOX3 CYP4F11 DLG5 FLNB MEST TPD52L1 CCN5 TFPI2 ID2 SERPINA5 SLC29A1 PDCD4 FKBP5 SLC16A1 SLC24A3 ASS1 CELSR2 SLC27A2 ANXA9 CDH1 XBP1 PGR CISH ABHD2 GALE NMU HOMER2 HMGCS2 TNNC1 AFF1 HSPA4L S100A9 ST6GALNAC2 NAB2 RAB31 ISG20 XRCC3 SORD OVOL2 JAK2 MOCS2 CD44 RNASEH2A AREG NHERF1 DNAJC12 BAG1 TPBG DHRS2 FKBP4 SLC1A4 CXCL12 MYOF GAL SCARB1 RPS6KA2 METTL3 PTGES

Column: media-4.xlsx-C_GSEA_gene_sets-HALLMARK_FATTY_ACID_METABOLISM
Genes (157): MIX23 ACOT2 ADH1C ALDH1A1 ACOT8 TDO2 AOC3 ALDOA CRAT GLUL CYP4A22 HSDL2 DECR1 CA4 CA6 ALAD HSD17B11 REEP6 SERINC1 DHCR24 ACADVL INMT PRDX6 HIBCH SDHD ADH7 CBR1 G0S2 IDH1 PCBD1 TP53INP2 ACAA2 ACSS1 EPHX1 ACAA1 CD36 GPD2 DLST KMT5A ETFDH EHHADH ACO2 PSME1 SMS GPD1 HMGCS2 ERP29 ELOVL5 HSD17B7 GCDH ACOX1 IDH3G HAO2 BMPR1B UROS BPHL FH CPT2 MAOA IDI1 AADAT BLVRA APEX1 S100A10 LDHA CA2 MDH1 GRHPR ACSL1 HMGCS1 CPT1A HPGD METAP1 NCAPH2 SUCLA2 MGLL ACSL4 SUCLG1 GSTZ1 UBE2L6 ACADM ADIPOR2 CRYZ PDHA1 HSP90AA1 CPOX HADHB SLC22A5 ACSL5 IDH3B GAD2 ENO3 ALDH9A1 MLYCD SUCLG2 FMO1 PPARA ACADS RETSAT PTPRG PTS MIF RAP1GDS1 CBR3 D2HGDH FABP2 FABP1 HADH IL4I1 RDH16 HSPH1 VNN1 HMGCL LGALS1 NBN PDHB ALDH3A2 AQP7 DLD CYP4A11 H2AZ1 ACSM3 ALDH3A1 ME1 ECH1 ENO2 HSD17B4 ECHS1 RDH11 OSTC LTC4S HSD17B10 HCCS ECI1 ACADL UGDH CYP1A1 FASN GABARAPL1 AUH YWHAH CD1D NTHL1 SDHC GAPDHS BCKDHB MDH2 CEL ADSL ODC1 ECI2 NSDHL ACAT2 SDHA UROD MCEE CIDEA

Column: media-4.xlsx-C_GSEA_gene_sets-HALLMARK_G2M_CHECKPOINT
Genes (199): CDC25B KPNA2 HNRNPU EFNA5 EWSR1 JPT1 HOXC10 TROAP NUCLEOLIN CDKN2C HMGB3 UCK2 MEIS2 CHEK1 KIF4A H2AX MYBL2 CBX1 CDC20 CUL3 MAP3K20 SMC4 XPO1 CDC27 CHAF1A NUMA1 MCM2 SQLE CENPF KPNB1 CDK1 HNRNPD UBE2S G3BP1 E2F4 DDX39A MEIS1 AURKB TMPO FBXO5 NOTCH2 TRA2B BUB3 TPX2 STAG1 MTF2 SLC12A2 NASP PTTG1 PAFAH1B1 SNRPD1 CHMP1A PBK RPS6KA5 GINS2 TACC3 CDK4 CDKN3 POLE HIF1A YTHDC1 STIL TFDP1 SS18 HSPA8 CCND1 GSPT1 MCM5 PRC1 SMC1A HMGN2 ATRX MYC LIG3 MKI67 CKS2 INCENP BIRC5 PURA NOLC1 HUS1 MCM3 CUL1 CCNF DTYMK BRCA2 ODF2 UPF1 SFPQ MT2A SLC38A1 ARID4A PRIM2 E2F1 TENT4A POLA2 SRSF2 AURKA ILF3 KIF20B EZH2 BUB1 RACGAP1 RBM14 E2F2 RAD23B KMT5A MARCKS PML DKC1 RASAL2 SMARCC1 SUV39H1 CUL5 ODC1 CDC45 ABL1 HMMR TGFB1 ATF5 EGF PRP4K H2BC12 PDS5B CENPE AMD1 KATNA1 NUP50 CDC25A TOP1 MCM6 STMN1 KIF22 SRSF10 LMNB1 TTK PRMT5 BARD1 SRSF1 SAP30 BCL3 KIF15 ESPL1 UBE2C NUP98 NSD2 H2AZ2 DBF4 NEK2 ORC6 SMAD3 CDC7 E2F3 PLK1 KNL1 WRN HIRA CENPA KIF2C KIF11 MAD2L1 CUL4A SLC7A1 EXO1 CCNB2 CCNA2 RBL1 PLK4 RPA2 HMGA1 CKS1B NDC80 MNAT1 RAD21 SMC2 SYNCRIP TLE3 FOXN3 ORC5 MAPK14 RAD54L CASP8AP2 SLC7A5 CCNT1 KIF23 TRAIP LBR CDKN1B DMD CDC6 CTCF DR1 TOP2A TNPO2 KIF5B POLQ NUSAP1 FANCC H2AZ1

Column: media-4.xlsx-C_GSEA_gene_sets-HALLMARK_GLYCOLYSIS
Genes (200): SPAG4 CYB5A PKP2 PGAM1 PRPS1 HDLBP P4HA2 HS6ST2 IGFBP3 AURKA GFUS EGFR PPP2CB PAXIP1 NSDHL GALE PFKFB1 HS2ST1 ANKZF1 MET ALDOA CTH CENPA XYLT2 CITED2 SLC25A10 PLOD2 STC2 CHST2 RPE PDK3 VCAN PHKA2 P4HA1 LHPP GYS2 GMPPA PYGB MIF TALDO1 ALDH9A1 MDH2 FUT8 NDST3 GYS1 ALG1 ADORA2B PKM GFPT1 ELF3 ANGPTL4 GAPDHS SLC16A3 GCLC GMPPB AGRN MDH1 NOL3 AGL GNPDA1 PLOD1 B4GALT1 DDIT4 PYGL CHPF RARS1 SDHC CHST1 LCT GPR87 CHST12 AK4 TGFA MXI1 DPYSL4 TPI1 PPIA B4GALT7 EXT2 GOT2 UGP2 TXN GPC3 PGM2 TPST1 CHST6 ANG CLDN3 SLC25A13 SLC37A4 IDH1 HMMR DSC2 ABCB6 AKR1A1 PPFIA4 VEGFA GALK1 ME1 SLC35A3 ME2 ENO1 COG2 AK3 TFF3 POLR3K FKBP4 MED24 G6PD COL5A1 ENO2 TKTL1 KIF2A LHX9 B4GALT2 GOT1 B3GAT1 IL13RA1 STMN1 DEPDC1 CHST4 NASP ERO1A SOD1 PFKP TGFBI CHPF2 TPBG NANP SRD5A3 SDC2 B3GALT6 HK2 ISG20 MIOX FAM162A SDC1 PGAM2 STC1 ARPP19 CAPN5 PAM FBP2 HOMER1 IDUA CXCR4 GLCE IER3 CACNA1H CLDN9 SOX9 NT5E B4GALT4 ARTN BIK SAP30 HSPA5 GAL3ST1 RBCK1 GUSB BPNT1 B3GNT3 KIF20A GPC4 GPC1 VLDLR PMM2 LDHC GNE HAX1 MERTK IRS2 PC RRAGD ZNF292 PGK1 LDHA CLN6 EXT1 PSMC4 ALDH7A1 NDUFV3 EFNA3 QSOX1 SDC3 CD44 ALDOB MPI DCN DLD GLRX PGLS KDELR3 CDK1 ECD B3GAT3 GALK2 EGLN3 CASP6 COPB2

Column: media-4.xlsx-C_GSEA_gene_sets-HALLMARK_HEDGEHOG_SIGNALING
Genes (36): HEY1 PML AMOT NF1 THY1 L1CAM TLE3 VLDLR VEGFA GLI1 PLG ACHE PTCH1 SHH NRCAM OPHN1 RASA1 CNTFR MYH9 CELSR1 UNC5C SCG2 TLE1 CDK5R1 LDB1 ADGRG1 NKX6-1 CRMP1 DPYSL2 SLIT1 RTN1 CDK6 NRP1 HEY2 NRP2 ETS2

Column: media-4.xlsx-C_GSEA_gene_sets-HALLMARK_HEME_METABOLISM
Genes (198): SMOX LAMP2 KEL FTCD SLC66A2 TRAK2 HTATIP2 ALDH1L1 TMCC2 ADIPOR1 LPIN2 SLC25A38 BTRC BSG CA2 MOSPD1 ALDH6A1 MARCHF2 MINPP1 PRDX2 MKRN1 LMO2 SDCBP TRIM10 ENDOD1 C3 YPEL5 MAP2K3 GMPS PICALM HMBS TFDP2 CDC27 KAT2B ABCB6 RHCE BACH1 EPB41 CLCN3 VEZF1 PIGQ GYPE HBQ1 RHAG CTNS SYNJ1 KLF1 ABCG2 SELENBP1 NNT PGLS RNF19A HBB TAL1 FBXO9 MPP1 HTRA2 CIRSR DCAF10 PSMD9 ATG4A TYR CCND3 FBXO34 CCDC28A CLIC2 PPP2R5B BCAM H4C3 FOXO3 TSPO2 AGPAT4 NFE2 DCAF11 MFHAS1 RAP1GAP TMEM9B SLC30A1 ERMAP MBOAT2 NFE2L1 ELL2 SLC10A3 TRIM58 BTG2 GDE1 GCLM CDR2 CAT RCL1 FECH MARK3 NEK7 SLC4A1 UROD FBXO7 UROS ALAD PPOX CTSB FN3K BPGM ACSL6 SLC25A37 SLC11A2 ARHGEF12 GYPA TENT5C MOCOS ASNS AHSP EZH1 XPO7 ALAS2 HEBP1 SIDT2 GATA1 TNS1 NCOA4 ANK1 MARCHF8 P4HA2 RHD CAST E2F2 NR3C1 SLC2A1 OPTN DMTN HAGH TOP1 ACKR1 USP15 CA1 NUDT4 DCUN1D1 BLVRA BLVRB HBZ UCP2 RBM5 RIOK3 MYL4 BMP2K ATP6V0A1 ICAM4 KLF3 HBD H1-0 SEC14L1 SPTB EPB42 PDZK1IP1 SLC22A4 SLC6A8 TCEA1 DAAM1 MGST3 SLC6A9 RBM38 HDGF AQP3 FOXJ2 XK NARF SPTA1 EIF2AK1 TSPAN5 EPOR UBAC1 GYPB TFRC ACP5 IGSF3 BNIP3L RAD23A SLC30A10 SNCA MXI1 KDM7A GAPVD1 CPOX KHNYN GYPC ISCA1 ADD2 CTSE GLRX5 RNF123 TNRC6B ADD1 GCLC RANBP10 SLC7A11 OSBP2 PC LRP10 ARL2BP

Column: media-4.xlsx-C_GSEA_gene_sets-HALLMARK_HYPOXIA
Genes (200): ISG20 PFKP BTG1 ANGPTL4 PGK1 TGFBI PCK1 LALBA MIF CCN1 TPI1 GCK F3 ERO1A PGM2 HOXB9 KLHL24 HACL2 DUSP1 SDC3 NAGK ALDOB KLF6 LXN IDS TNFAIP3 DDIT3 PPARGC1A RBPJ EXT1 ADM AKAP12 SLC25A1 HEXA KIF5A CITED2 PGAM2 ZNF292 LDHC CDKN1B GPI CA12 GAPDHS JUN GALK1 PHKG1 PPFIA4 CCNG2 ENO2 ALDOA PDK1 BRS3 GCNT2 COL5A1 STC1 SCARB1 LOX ADORA2B PLAUR PLAC8 FBP1 SLC2A1 SLC2A3 RRAGD CHST3 GYS1 GRHPR PDK3 MAP3K1 HMOX1 CAV1 TMEM45A PRKCA CASP6 PFKL XPNPEP1 PAM P4HA1 LDHA DPYSL4 EDN2 MAFF PFKFB3 DCN PNRC1 TPST2 BGN HAS1 ATP7A SDC2 ENO1 PRDX5 UGP2 VLDLR TIPARP EFNA1 ALDOC GAPDH SELENBP1 CP KLF7 B4GALNT2 GBE1 HK2 JMJD6 PPP1R3C SRPX WSB1 FOS ERRFI1 GPC4 MT2A CSRP2 NDRG1 MYH9 PYGM GLRX PDGFB TGM2 PKLR HDLBP EFNA3 S100A4 ATF3 CAVIN3 BCAN VHL NCAN FOSL2 NOCT HSPA5 ZFP36 NFIL3 SDC4 NDST1 SAP30 GPC3 VEGFA CCN2 KDELR3 ANXA2 IER3 B3GALT6 PGF SLC6A6 HS3ST1 GPC1 PGM1 SLC2A5 IL6 PPP1R15A FOXO3 STC2 KDM3A MXI1 PIM1 ACKR3 SULT2B1 CDKN1C ANKZF1 BCL2 CXCR4 NEDD4L LARGE1 CCN5 ENO3 SLC37A4 TGFB3 AK4 CHST2 TES RORA HK1 DDIT4 NR3C1 CAVIN1 CDKN1A BNIP3L GAA PLIN2 IRS2 FAM162A NDST2 ETS1 BHLHE40 STBD1 P4HA2 INHA SIAH2 EGFR TKTL1 TPBG MT1E AMPD3 IGFBP3 PKP1 SERPINE1 TPD52 DTNA IGFBP1

Column: media-4.xlsx-C_GSEA_gene_sets-HALLMARK_IL2_STAT5_SIGNALING
Genes (199): P2RX4 LRRC8C PIM1 FGL2 EOMES DHRS3 IFNGR1 PLPP1 ETV4 NT5E CYFIP1 CSF2 IL2RA CD48 AMACR IFITM3 CDC42SE2 SELP AHCY PTRH2 MYC TTC39B HOPX PHLDA1 RABGAP1L CD79B MAP3K8 NFKBIZ GLIPR2 IL1R2 SCN9A SYT11 PNP AHNAK CD81 SHE ITGA6 IGF2R TNFRSF21 IL3RA CCNE1 NDRG1 ITGAV RORA BCL2L1 KLF6 DCPS CASP3 HIPK2 MAP6 GPX4 PLSCR1 TNFRSF1B ICOS ETFBKMT CXCL10 CDKN1C IL13 CD86 CCR4 SMPDL3A PRNP RHOB PLEC MAFF PDCD2L BHLHE40 ANXA4 IL18R1 PENK CTLA4 EEF1AKMT1 AGER ALCAM PHTF2 SELL RHOH AHR SH3BGRL2 IRF4 TGM2 EMP1 CDCP1 GSTO1 BCL2 LCLAT1 LIF IKZF2 MAPKAPK2 CAPN3 MYO1E TIAM1 PTGER2 BMP2 S100A1 TNFRSF9 DENND5A SERPINC1 SPP1 LRIG1 CKAP4 COCH BMPR2 SPRY4 COL6A1 SLC39A8 SLC2A3 GATA1 RRAGD IL4R TWSG1 PRKCH IKZF4 IL10 BATF3 TNFRSF4 ENPP1 ECM1 MUC1 CA2 GPR83 POU2F1 IL10RA MYO1C ABCB1 FURIN IGF1R HUWE1 TNFRSF18 GADD45B PRAF2 RGS16 PTCH1 CCND3 TRAF1 CTSZ RNH1 SERPINB6 PUS1 CD44 ITGAE CISH P4HA1 TLR7 ADAM19 NRP1 PLAGL1 SYNGR2 PTH1R SNX9 MXD1 FAH IRF6 SLC1A5 ST3GAL4 XBP1 SLC29A2 GALM SOCS2 SPRED2 CST7 UCK2 LTB ITIH5 SWAP70 CSF1 FLT3LG GPR65 NCOA3 NFIL3 BATF SOCS1 HYCC2 CAPG CCND2 IRF8 DRC1 PLIN2 IL2RB NCS1 UMPS CDC6 TNFSF10 F2RL2 IL33R TNFRSF8 SNX14 TNFSF11 ARL4A WLS HK2 ODC1 NOP2 ENO3 GBP4 APLP1 GUCY1B1 CD83 GABARAPL1

Column: media-4.xlsx-C_GSEA_gene_sets-HALLMARK_IL6_JAK_STAT3_SIGNALING
Genes (87): REG1A CXCL11 LTB DNTT IL2RG EBI3 JUN PTPN2 IL3RA IFNGR2 TNF A2M IL17RA TGFB1 IL17RB IL12RB1 STAT1 MAP3K8 IL4R HAX1 ACVRL1 CD38 CNTFR IL1R2 ITGB3 BAK1 CD36 IL10RB IL6 INHBE STAT2 CD44 TNFRSF1A CSF1 CRLF2 FAS IRF9 LTBR CSF2RA OSMR IL7 IL1R1 CD14 LEPR IL15RA ACVR1B IFNAR1 IL9R CCL7 CCR1 HMOX1 TNFRSF12A IL13RA1 IFNGR1 MYD88 SOCS3 PIM1 IL2RA PDGFC IL6ST CXCL1 CXCL13 TNFRSF21 IRF1 IL1B TLR2 PF4 CXCL10 PTPN1 CXCL9 STAT3 CSF2RB TNFRSF1B CSF3R PLA2G2A CSF2 CBL STAM2 TYK2 PTPN11 SOCS1 CD9 PIK3R5 ITGA4 GRB2 CXCL3 IL18R1

Column: media-4.xlsx-C_GSEA_gene_sets-HALLMARK_INFLAMMATORY_RESPONSE
Genes (200): GP1BA TNFSF10 LTA CCL20 MSR1 CCL22 P2RX7 CD48 KCNMB2 PTGER4 CDKN1A SEMA4D RIPK2 SLC31A1 IL15 CXCL8 IL1A RGS1 MEP1A SLAMF1 CXCL9 MXD1 CCR7 SLC31A2 SERPINE1 GPC3 TACR3 PIK3R5 RELA TLR1 GABBR1 CYBB NDP PDE4B CCL17 IL12B PTPRE ADORA2B HBEGF SLC7A2 IFNAR1 NMUR1 IL15RA ACVR1B EREG EMP3 RASGRP1 ADRM1 OPRK1 SLC1A2 SRI IFITM1 CD69 IL4R LAMP3 KLF6 TNFRSF1B ICAM1 ACVR2A BEST1 MARCO CX3CL1 P2RY2 CXCL11 TIMP1 KCNA3 APLNR CALCRL SCN1B CXCL10 HAS2 CSF3R AHR BST2 AXL AQP9 SLC4A4 HRH1 SPHK1 RTP4 CD82 SLC28A2 CCL24 IRAK2 PTGIR LY6E NMI CHST2 NOD2 ADM TLR3 ABCA1 FZD5 IL1R1 ICOSLG IL7R CD14 ATP2A2 ATP2B1 FPR1 BDKRB1 CD55 PTAFR ROS1 CCL2 SELE CSF1 MET MYC TNFSF9 SLC7A1 MMP14 F3 CXCL6 LCK CCL5 ICAM4 RHOG IL10RA LCP2 CCL7 NPFFR2 ADGRE1 NAMPT LPAR1 CSF3 PDPN SCARF1 TACR1 ABI1 ITGA5 NFKB1 CXCR6 PROK2 IRF7 C3AR1 GPR183 IL1B RAF1 CLEC5A EBI3 CCRL2 PSEN1 EDN1 OLR1 BTG2 VIP IL2RB KCNJ2 HPN LDLR C5AR1 IL18RAP GNA15 CD40 PTGER2 FFAR2 TAPBP INHBA SELENOS CMKLR1 NLRP3 MEFV LYN GNAI3 SELL PCDH7 TNFSF15 IL6 DCBLD2 IRF1 STAB1 KIF1B GCH1 TNFRSF9 LIF ATP2C1 GPR132 SGMS2 PLAUR OSM IL18 ITGB8 ITGB3 IL18R1 IFNGR2 RGS16 EIF2AK2 RNF144B TNFAIP6 TLR2 TPBG SLC11A2 PVR HIF1A IL10 CD70 NFKBIA OSMR P2RX4

Column: media-4.xlsx-C_GSEA_gene_sets-HALLMARK_INTERFERON_ALPHA_RESPONSE
Genes (97): IFIT2 TRIM26 IRF1 HLA-C IL4R GMPR TRIM25 UBE2L6 CMPK2 TRIM14 IFITM3 GBP2 MOV10 MX1 BST2 SAMD9 DDX60 IFITM2 LAMP3 DHX58 TMEM140 SELL TRAFD1 CASP8 PARP14 RTP4 LY6E MVB12A PSMA3 IFI30 TENT5A EPSTI1 TRIM5 PARP12 CD47 ELF1 SLC25A28 OGFR HELZ2 CASP1 B2M IRF7 LGALS3BP CXCL10 IFITM1 RNF31 TRIM21 PARP9 TAP1 PSME2 PLSCR1 PNPT1 CXCL11 WARS1 IRF2 NUB1 USP18 UBA7 NCOA7 BATF2 IFIT3 TXNIP GBP4 ADAR NMI IL15 SAMD9L IRF9 RSAD2 CD74 CSF1 LAP3 SP110 IFI44 PROCR HERC6 TDRD7 CMTR1 EIF2AK2 ISG15 PSME1 IFI35 C1S IL7 LPAR6 PSMB8 OASL RIPK2 IFI27 PSMB9 OAS1 ISG20 STAT2 IFI44L IFIH1 CNP CCRL2

Column: media-4.xlsx-C_GSEA_gene_sets-HALLMARK_INTERFERON_GAMMA_RESPONSE
Genes (200): LY6E CIITA SERPING1 HLA-B TNFAIP3 LCP2 ADAR SOCS3 BPGM EIF4E3 LGALS3BP PSMB9 IRF8 IL4R RIPK2 CMPK2 NUP93 LAP3 RAPGEF6 MVP XCL1 TAP1 GCH1 PLA2G4A TRIM26 MT2A MARCHF1 PNPT1 NCOA3 P2RY14 TRIM25 CD69 IRF2 JAK2 RIGI IRF1 CMKLR1 FPR1 IFI27 EPSTI1 NFKB1 NFKBIA DDX60 PARP12 MX2 PNP ISG20 SOD2 CXCL9 IL18BP IL15 STAT3 IRF7 IFNAR2 CXCL11 PSMB2 ISG15 HERC6 HLA-A CFH PTPN6 IFI44L CASP3 BST2 PTPN1 PELI1 CCL2 PTGS2 TOR1B ARID5B PFKP RIPK1 STAT2 CD40 GBP6 CCL5 ARL4A CFB SAMD9L IRF9 IRF5 IFI30 STAT4 ST8SIA4 RBCK1 CASP7 CASP8 TNFSF10 IFI35 IDO1 LYSMD2 OAS2 CASP4 B2M NOD1 CD274 RSAD2 APOL6 MTHFD2 GBP4 ST3GAL5 CD74 PARP14 AUTS2 HIF1A CMTR1 ITGB7 UBE2L6 VAMP5 PTPN2 CXCL10 HLA-DMA OGFR BATF2 CSF2RB IFIT2 TRAFD1 IL7 CASP1 PSME1 SRI IFI44 RNF31 UPP1 ISOC1 IL6 SLAMF7 C1R PML PSME2 NMI CD86 USP18 IFIT1 TDRD7 PIM1 IFITM3 VAMP8 TRIM14 TMT1B FCGR1A SP110 PSMB8 BANK1 HLA-G BTG1 HLA-DRB1 C1S OASL ZBP1 CDKN1A DHX58 VCAM1 FGL2 KLRK1 TAPBP XAF1 IL15RA RTP4 NAMPT PLSCR1 IFIH1 MYD88 TNFAIP6 SLC25A28 TRIM21 GPR18 PSMB10 LATS2 PDE4B RNF213 HELZ2 CCL7 SELP SAMHD1 IFITM2 SOCS1 PSMA3 FAS HLA-DQA1 SPPL2A MX1 WARS1 SSPN OAS3 IRF4 PSMA2 EIF2AK2 NLRC5 IL10RA ICAM1 TNFAIP2 IFIT3 IL2RB CD38 STAT1 GZMA SECTM1 TXNIP ZNFX1

Column: media-4.xlsx-C_GSEA_gene_sets-HALLMARK_KRAS_SIGNALING_DN
Genes (200): CCDC106 PDCD1 EDN2 GTF3C5 PDK2 SERPINA10 OXT ACTC1 PRKN UGT2B17 P2RY4 RIBC2 KCNN1 GPRC5C SSTR4 CELSR2 CKM BMPR1B TG ATP6V1B1 STAG3 YBX2 CPB1 PLAG1 FGGY PTPRJ ZBTB16 CD207 DTNB FGFR3 KRT13 CD40LG IL12B TGFB2 SKIL NGB KRT5 IFI44L SCGB1A1 GAMT SLC30A3 UPK3B KRT4 IGFBP2 SLC29A3 ADRA2C ZNF112 ALOX12B CACNA1F EDAR P2RX6 CLSTN3 CAPN9 CPEB3 MX1 IDUA EDN1 KLK8 KRT1 SCN10A NOS1 MYH7 MYO15A SLC12A3 MFSD6 TNNI3 LFNG GRID2 SPRR3 SPTBN2 GP1BA CHST2 NPHS1 RGS11 MACROH2A2 SMPX RYR2 SERPINB2 DCC IRS4 CLDN16 MYOT NR6A1 CNTFR KCNE2 THRB PAX3 ITIH3 MAST3 SLC5A5 TFF2 KCNQ2 FGF22 HTR1D CAMK1D TCL1A CACNG1 THNSL2 LGALS7 TLX1 PNMT CLPS TAS2R4 MSH5 NR4A2 GPR19 MAGIX CHRNG SPHK2 NPY4R PTGFR ZC2HC1C ITGB1BP2 GPR3 ATP4A ASB7 FGF16 TGM1 CD80 SELENOP TFAP2B COL2A1 TSHB SHOX2 KRT15 INSL5 PROP1 SIDT1 RSAD2 NTF3 SLC25A23 AMBN COQ8A SLC6A3 TEX15 GDNF DLK2 EPHA5 CALML5 ARHGDIG VPREB1 CDH16 TFCP2L1 PCDHB1 PAX4 C5 GP2 PKP1 SLC6A14 PDE6B CDKAL1 TCF7L1 CCR8 SYNPO MEFV FSHB KLK7 SLC16A7 HTR1B NUDT11 TENT5C PRODH CYP39A1 HSD11B2 SNCB CYP11B2 TENM2 KCND1 BTG2 KCNMB1 SNN CALCB CLDN8 WNT16 VPS50 AKR1B10 BARD1 ABCG4 BRDT LYPD3 KMT2D EFHD1 ABCB11 SLC38A3 NRIP2 KLHDC8A ENTPD7 RYR1 SGK1 HNF1A SOX10 CPA2 IL5 CCNA1 ARPP21 COPZ2 EGF YPEL1 IFNG MTHFR

Column: media-4.xlsx-C_GSEA_gene_sets-HALLMARK_KRAS_SIGNALING_UP
Genes (200): CTSS PLVAP GNG11 ETS1 DOCK2 ANXA10 RELN ADGRL4 PRRX1 ANKH AKT2 TMEM158 TMEM176A PRKG2 SNAP25 FCER1G CBX8 TSPAN13 RETN SLPI PLAT SEMA3B MMP9 ETV4 ITGBL1 SPRY2 ACE PLEK2 HOXD11 CFB CCSER2 BMP2 USH1C PIGR CXCL10 INHBA WDR33 TPH1 TLR8 MYCN CPE ZNF277 IL7R SATB1 KIF5C MAP7 PLAUR ALDH1A3 AVL9 IL10RA ARG1 HBEGF CA2 IL2RG TNFAIP3 RBM4 TRAF1 IL33 SPP1 ADAM8 GADD45G GALNT3 CLEC4A SERPINA3 LAT2 JUP RBP4 DNMBP SPARCL1 ERO1A HSD11B1 BTC EPB41L3 HKDC1 AKAP12 GPRC5B CCL20 IKZF1 GUCY1A1 ANGPTL4 CXCR4 ALDH1A2 TMEM176B C3AR1 CFHR2 F2RL1 PCSK1N CCND2 PPBP CMKLR1 H2BC3 PRELID3B HDAC9 STRN LCP1 PCP4 PTGS2 CSF2RA PTPRR DUSP6 ADAMDEC1 PTBP2 SOX9 TFPI EVI5 SCG5 TOR1AIP2 G0S2 PSMB8 WNT7A CBL KLF4 IRF8 MMP11 MAP3K1 KCNN4 FLT4 BTBD3 MTMR10 BPGM ST6GAL1 IL1B TRIB2 NRP1 SPON1 PECAM1 LAPTM5 SNAP91 SDCCAG8 SCN1B VWA5A RABGAP1L TNFRSF1B MPZL2 ETV1 MAFB EPHB2 IGFBP3 ABCB1 SCG3 NGF PRDM1 CFH TSPAN1 ITGB2 ANO1 TSPAN7 CAB39L PPP1R15A TMEM100 PLAU GABRA3 TNNT2 BIRC3 LIF PTCD2 YRDC ADAM17 NR0B2 TRIB1 CBR4 DCBLD2 NIN MMD GYPC ZNF639 PEG3 EMP1 ENG GFPT2 NAP1L2 FUCA1 ADGRA2 APOD MMP10 CSF2 ITGA2 AMMECR1 MALL IL36R IGF2 FGF9 EREG NR1H4 CROT PDCD1LG2 CIDEA CDADC1 ID2 FBXO4 GPNMB USP12 RGS16 CD37 ATG10 LY96 ETV5 F13A1 GLRX MAP4K1

Column: media-4.xlsx-C_GSEA_gene_sets-HALLMARK_MITOTIC_SPINDLE
Genes (199): RAB3GAP1 KATNB1 CDC42 BCL2L11 KIF4A CAPZB ANLN TUBA4A KIF22 RICTOR RAPGEF6 RASAL2 ESPL1 ABI1 NEDD9 CEP250 MYO9B CTTN CLIP2 BRCA2 ACTN4 PLEKHG2 RASA2 MYO1E FGD4 ABL1 DOCK4 CEP72 INCENP BUB1 APC PDLIM5 KIF2C LRPPRC NUSAP1 CDC42EP1 PIF1 GSN SHROOM1 PAFAH1B1 FBXO5 KPTN NDC80 SUN2 CYTH2 CNTROB TSC1 SASS6 KIF11 ROCK1 DST RFC1 RAPGEF5 SMC1A TUBGCP5 ARHGEF2 MARCKS PXN EPB41L2 PCNT SAC3D1 PRC1 KIF1B ITSN1 MAP3K11 ARFIP2 MYH9 CDC42EP4 KLC1 ARHGAP29 PLK1 KIF20B SYNPO ARHGEF3 TPX2 NIN KIF3B YWHAE EPB41 KIF3C TUBGCP2 EZR BCR SSH2 ARHGAP5 WASF1 HOOK3 ALMS1 MYH10 KNTC1 CPAP RHOF PCGF5 CEP131 CENPE CD2AP TRIO GEMIN4 SHROOM2 PREX1 SMC4 ARHGAP27 AKAP13 SPTAN1 KATNA1 MAP1S TOP2A CLASP1 VCL MAPRE1 RABGAP1 CNTRL DYNLL2 BCAR1 RANBP9 CDK1 KIF15 LMNB1 PALLD CDC42BPA SOS1 NOTCH2 RACGAP1 PKD2 ARHGAP10 DOCK2 CENPF PPP4R2 ARL8A CEP57 FSCN1 ARF6 SORBS2 ARAP3 TUBGCP6 CCNB2 SEPTIN9 KIF23 SMC3 BIRC5 TUBGCP3 ARFGEF1 TAOK2 MID1IP1 ARHGEF12 RASA1 CDC27 MARK4 WASL ALS2 LATS1 CLIP1 NUMA1 TIAM1 MID1 KIFAP3 PCM1 TTK RHOT2 TLK1 OPHN1 STK38L ARHGEF7 FLNB LLGL1 TBCD ECT2 NF1 KIF5B TUBD1 UXT AURKA ARHGAP4 BIN1 NCK2 ARHGEF11 CDK5RAP2 NCK1 CEP192 CCDC88A CKAP5 STAU1 ARHGDIA FGD6 FLNA DYNC1H1 ABR HDAC6 WASF2 NEK2 FARP1 ATG4B NET1 CDC42EP2 CSNK1D DLGAP5 DLG1 RALBP1 SPTBN1
